Paper: PMC4321703
Gene lists read by software from the paper's tables and supplementary files (Rummagene). Names were converted to human gene symbols, whatever the organism studied; row order is not kept.

Column: 12906_2015_Article_526.pdf-4-Unnamed_0
Genes (9): FASN, HYAL1, LBP, ORM1, PIGR, SAA1, SCAND3, SPP2, THBS1

Column: 12906_2015_526_MOESM1_ESM.pdf-0-Unnamed_2
Genes (15): AMBP, ANXA1, APOF, ECM1, FASN, FBLN1, FBLN5, FCN2, HRG, LBP, LPA, PIGR, PRG4, SAA1, XPNPEP1

Column: 12906_2015_526_MOESM1_ESM.pdf-1-CERU
Genes (21): APOA1, APOA2, APOA4, APOA5, APOC1, CD5L, EFEMP1, FCN1, IGF2, ITIH2, ITIH4, MASP1, MASP2, MFAP4, ORM1, PROS1, QSOX1, SCAND3, SELENOP, SERPING1, SPP2

Column: 12906_2015_526_MOESM1_ESM.pdf-2-ADIPOQ
Genes (21): APOC2, APOC3, APOC4, CDH5, DDX41, F13A1, F13B, FGA, FGB, FGG, GPX3, HYAL1, INHBC, ITIH1, KRT1, KRT10, KRT2, KRT9, SERPINF2, THBS1, THRB
